Gene lists read by software from the paper's tables and supplementary files (Rummagene). Names were converted to human gene symbols, whatever the organism studied; row order is not kept.

Genes (16): AGBL1, AKR1D1, BCAS1, CD80, KCNH1, MFNG, MYT1, PKP1, RNF17, SLC22A3, SLC4A5, TBPL2, TNN, UPK1B, XDH, ZP4
Column: genes-15-00040.nxml-Table_3-H-Profile1_vs_L-Profile1_vs_RNA-seq

Genes (21): ATAD3A, BCDIN3D, CHGA, DNAH12, FHDC1, GJB2, GJB6, GPR137C, IGF2BP1, JAKMIP1, LRRC34, MMP11, PIK3AP1, RBM44, SEMA6B, SGIP1, SGMS2, SHROOM1, SNAP47, TERT, TMEM62
Column: genes-15-00040.nxml-Table_3-H-Profile2_vs_L-Profile2_vs_RNA-seq

Genes (13): CCNA1, CDH1, GARIN2, HMGA2, KCNK2, LIPG, MYCL, MYL2, PRKCH, RAB11FIP4, VLDLR, VPS25, VWA2
Column: genes-15-00040.nxml-Table_3-H-Profile7_vs_L-Profile7_vs_RNA-seq

Paper: PMC10815237
